Paper: PMC3214150
Gene lists read by software from the paper's tables and supplementary files (Rummagene). Names were converted to human gene symbols, whatever the organism studied; row order is not kept.

Column: 1741-7007-9-77.nxml--Unnamed_5
Caption: As of autumn 20**1**  The main replicated risk variants identified for schizophrenia with their locations and effect sizesGeneMIR 137VRK2ZNF804AHLA regionCSMD1CNNM2NRGNTCF4NRXN1VIPR2C16orf72
Genes (9): VIPR2, HAPSTR1, CNNM2, TCF4, NRGN, CSMD1, NRXN1, ZNF804A, VRK2
